Gene lists read by software from the paper's tables and supplementary files (Rummagene). Names were converted to human gene symbols, whatever the organism studied; row order is not kept.

Genes (13): MT-ND3, MT-ND1, MT-ND4L, MT-ATP8, MT-CO2, MT-CYB, MT-ATP6, MT-ND4, MT-CO1, MT-CO3, MT-ND6, MT-ND2, MT-ND5
Column: main.nxml-Table_1-Gene

Paper: PMC12141847
